Paper: PMC9688189
Source: Rummagene, which extracts columns of genes from supplementary tables. Genes are given as human symbols even where the study used another organism, and not in the table's order.

Column: cancers-14-05554.pdf-2-Unnamed_0
Genes (22): GSTA2 GSTM3 GSTM1 GSTO2 GSTT2 GSTK1 GSTT1 GSTA5 MGST2 GSTM2 MGST3 GAPDH GSTZ1 ALOX5AP GSTA3 GSTP1 GSTA1 GSTM4 GSTA4 GSTM5 GSTO1 MGST1
